Paper: PMC10876210
Gene lists read by software from the paper's tables and supplementary files (Rummagene). Names were converted to human gene symbols, whatever the organism studied; row order is not kept.

Column: MCO2-5-e495.nxml-TABLE_1-Genes
Genes (8): NTSR1, CD1A, CXCL1, HK2, CDCA3, POU5F1, MMP1, PAX2
